Paper: PMC11408500
Source: Rummagene, which extracts columns of genes from supplementary tables. Genes are given as human symbols even where the study used another organism, and not in the table's order.

Column: 41598_2024_72492_MOESM1_ESM.docx-1-Gene
Genes (6): GAPDH, HLA-B, PSMB8, STAT1, TAP1, TAP2
